Paper: PMC12144020
Source: Rummagene, which extracts columns of genes from supplementary tables. Genes are given as human symbols even where the study used another organism, and not in the table's order.

Column: 40643_2025_Article_900.nxml-Table_2-Target
Genes (13): ENPP2 EGFR HIF1A CXCR4 SRC AGPAT1 PLA2G1B GPCPD1 IGF1R VEGFA LCAT HSP90AA1 PPARG

Column: 40643_2025_900_MOESM1_ESM.docx-0-Node_name
Genes (14): PTGS2 SRC VEGFA TLR4 ITGB1 MTOR APP NFKB1 TNF HSP90AA1 CXCR4 IGF1R HIF1A EGFR

Column: 40643_2025_900_MOESM1_ESM.docx-1-Target
Genes (12): PLA2G1B SRC VEGFA IGF1R AGPAT1 GPCPD1 EGFR HIF1A LCAT CXCR4 HSP90AA1 PPARG
